Source: Rummagene, which extracts columns of genes from supplementary tables. Genes are given as human symbols even where the study used another organism, and not in the table's order.

Genes (6): RBM10 MED15 PRCC LUC7L3 ASPSCR1 SFPQ
Column: 41467_2026_76858_MOESM1_ESM.pdf-0-Unnamed_1

Genes (649): CNTN6 THAP4 POU6F2 GPR61 ALDH1B1 DEXI CPLX3 RTN4R LRRC52 AVPI1 FAM124A SLC15A1 KEL SOX6 FSD2 GPNMB UQCRFS1 F7 CLN8 TOMM34 NOAZFP CTSD KRT23 PDP1 LGMN FLVCR1 CCDC136 ELSPBP1 TMEM151A TMEFF1 RDH8 SLC38A8 SLC46A3 TBCD KRT20 TTC8 PPP4R4 SLC35B2 CHRM4 TMCC2 GRN FAM174B KCNIP3 AKR1B15 ZNF620 CLN6 PLEKHA6 ACTR8 PTPN1 MLPH GNPDA1 TMEM231 SLC27A4 OR5AN1 UNC5D CR1L ATP5F1E CHRNA2 MARK1 UST PLIN4 KRT39 ARHGEF4 MOGAT1 CRISPLD1 PTGDS ANAPC11 SERPINA7 SEMA3E CHRFAM7A ACOT12 CLCN4 AFMID ACOT11 RAB3IL1 RAB7A FAM81A ADCK1 GUCY2C BTBD1 UPP1 RHOQ FNIP2 HSPE1 ELOVL4 YTHDF1 HIGD1A ERC2 GDPD3 CDS2 IL17RD PLEKHM1 SLC38A7 ABHD8 NDUFA13 MTNR1A KRT222 HMGA1 ZNF705A TUSC3 BCAT2 CIMIP2C NXNL1 SLC25A5 ATP5F1A LSS SPATA20 POLR3K TRIM71 GABARAPL2 CLGN ST3GAL4 BAIAP2 GIPC1 G6PC3 USP32 ATP6V0C WFIKKN2 CSTB TUBB2B COX5B FBXO25 SLC38A12 TACO1 MED20 NAPA PLEKHG3 TP73 NPC2 MPG PHB1 CFAP263 EIF1B AS3MT KRT17 GDF15 PEBP1 FGD1 KCNG3 SNX22 RDH11 RGS20 DLL3 EEF2K BMP7 NRAP LMF1 PRLR FBXO10 DARS2 PRDX1 MTNR1B UQCRH ERICH1 C1orf56 HHAT PFKM BEND3 SPON2 COX7C DHDDS DDIT3 EFR3B TRIM63 SYT14 SH3PXD2B TIGD2 H2AC25 PI4K2A EPHA5 HOMER3 SCGB1D2 DPP6 ADAMTSL5 ATP6V1D CUTA CLEC2L COPG2 IP6K3 DHRS11 ACP5 ANKRD1 OVGP1 NNT ATP6V1H OGDHL SMPD1 ASAP3 FAM171B HES6 BNC1 H2BC26 ATP6V1F SYT3 HIF1A PTPN3 COXFA4 SEZ6L PCTP ITLN2 DENND2B LZTS2 KLHL29 SLC30A2 CD63 TIMM17A ZFAND3 CNKSR2 LHCGR ST6GALNAC2 MRPL44 SLC29A1 ZNF385B SOX8 NOTUM LGI3 CDH17 RAB11FIP1 CHST6 SLC20A1 ASCL1 SULT1C2 LCE1D ANKRD30B POR APPBP2 CATSPERG DLGAP1 SPNS1 EML5 CAPN3 CCDC51 IRF5 ATP9A ATP5ME FICD TMEM11 AGPAT3 KCNJ11 RNF157 KIF1A KCNAB2 ATP5MC1 HABP2 NPLOC4 GPR137B TALDO1 TMEM70 KLC3 CHRNB4 NDUFA8 TTL CHCHD3 IGFN1 NRG1 KLHL21 KRT10 WIPI2 TSPAN10 TCEAL5 RASGRF1 SLC6A15 PSG9 EIF4E1B ASAH1 OR4X2 CLCN7 C14orf119 PPM1K SLC25A18 RHBDF1 KCNH2 HSP90AA1 ANO5 SLC4A2 SNX8 COX6B1 OSBP2 KLK1 PYGB MLANA MAGEF1 PGP PACSIN1 ZNF775 PLA1A HAP1 ATP6V0D1 SCG5 SERAC1 AKR1B10 PRR5 SPSB2 MRPL15 PACSIN2 TMED6 TLK1 TRIM37 CTSK ARL8B GPR143 C7orf57 LYPD6B HCN4 SLC25A30 LCN2 CHRNA7 GALR2 RAB5IF UQCRC1 SLC66A1 FOXJ1 OXNAD1 DNM1 CYCS GULP1 RNFT2 AMACR SEPHS2 AAGAB WIPI1 PCBD1 SBF1 A2ML1 HHATL PSG4 MRPS10 WNT5B TUBB2A ZNF280B NALF2 SLC13A2 UGT3A2 NKAIN4 TXN NDRG4 FUT8 AIFM1 RRAGC SLC49A4 SEC13 DUSP3 PYGO1 UAP1L1 HOMER2 FBLL1 SLC38A6 ATP5PD KLHL30 ATP6V1C1 CIAPIN1 KPTN NPC1 DBI XKR4 SHANK1 MAST1 PKD1L2 SQSTM1 SV2B STX3 ALAS1 HMGB3 PRKAR1A OXCT1 CD22 MMP14 KLK2 GPRASP3 ZFYVE26 TRPM7 PRSS38 MAG ESYT1 VAC14 SLC2A8 RAB6B SLC39A1 ITPK1 PIM1 ACAD10 PDE3B MRPS16 LAMP1 GSTP1 DOK7 PHLPP2 UBA1 HOXB13 PDE12 QPCT VAT1 SUV39H1 COX5A WFS1 CPN1 PPM1H AMDHD2 NR0B2 SEPTIN3 APOE BZW2 ZNF319 TRIM67 CIB2 EPHX1 TRAK2 NPM2 ERP29 RHOBTB2 PCDH20 ISCU SLC19A3 FGF21 AXIN1 KRT40 FBXO34 MOSPD1 DAPL1 MRPL12 SNCB ENO3 TRIB1 TMEM53 CDK16 TTC39A NPTXR IPO13 MCOLN3 ATP5MC3 GCGR PCSK1N MAFF ASPSCR1 TXNRD1 FAM181B FSTL4 CCDC78 F10 DNAI3 IFI30 FOXK2 NPW SHROOM2 NDUFB9 LONP1 UXS1 XPO5 NDUFA1 EEIG1 IGFBPL1 GAL3ST3 GREB1 LRRC20 COX4I1 KLHL34 DNTT LMAN1L CHGB EPHB1 SCGB2A1 PDE6G SPRING1 CDH12 MCOLN1 FUCA2 GYG2 NT5C2 TMEM63C CDK4 GOT1 CCDC28B TRAK1 RAB40B COX7B SMS RAB32 CIAO2A SLC3A2 CYP17A1 APOC1 DEFB112 SCLY GGA2 CRYAB ALS2 SCAMP5 ABHD5 GPR6 TIMM44 SLC61A1 IRX6 CREB3L1 EPS15L1 BRCC3 DCAKD CLPTM1 ARSI HRK ELAVL1 VPS18 SLC7A5 SNTA1 SLC25A3 PSMG1 BAMBI CNTN3 MDH1 SLC19A2 MAPK4 KCP OSGIN1 ATP1A3 PATL1 KLHL13 RENBP HAGHL DEFB118 MYO16 EIF3K NPR2 HABP4 CTSA GPS1 EEF1A2 RAB38 METTL8 CPEB1 KCNJ4 OSTM1 RBM20 SCEL FASTKD5 NTSR2 MRPL41 FBXO32 AACS CLDN23 RHEB ASTN1 PGAP6 MACROH2A2 CST5 TXNL4A GCLC GLB1 SSX7 YOD1 IDH3A LDLRAD3 STK33 NT5M MRPS25 KIF26B TKT OTUD1 FAHD2A ZNF57 KCNF1 FOXRED2 ABCB5 UROS RPP25 DUSP26 TDRKH UNC119 PNLIPRP3 ARX CLIP4 NUP210 MAT1A NXN COX8A OR4C3 APOO NAGLU SETDB2 ATCAY RRAGD ATP5F1B SLC45A2 TK1 TTC7B SPTBN4 VTN GOT2 ASIP KLK4 CHKA NDUFS8 CDH1 CTSF OSBPL6 PJA1 ABR PPP2R2D STRBP CHST10 SPACA1 GPHN LARS2 LDHB LRRC1 GPR157 BIRC7 SDSL LRRN1 INSM1 DOLK PPIF MREG SYNGR1 FN3K ATP4B DCTN2 SLC41A3 ARL8A SCPEP1 RNF187 RBBP7 CDC25A ANTXRL HSPH1 CPVL SNPH GNS TMEM147 ALLC PFKFB2 DTNA GCNT3 NAGPA CSNK1D SCRT1 FFAR1 GDAP1L1 DMBX1 TBC1D7 SLC8A2 KCNQ4 ISCA2 MBP PDCD4 SUCLG1 CHN2 COG8 GMFB MAP1LC3C KLK15
Column: 41467_2026_76858_MOESM4_ESM.xlsx-tRCC_upregulated_genes-From_bulk_RNA-seq

Genes (493): ARPP21 SH3RF3 ORC5 RELCH FNIP2 REDIC1 NMRK2 ABCB5 CPXM2 MMP2 HIF3A CATSPERG SLC20A1 SERPINE1 SEPHS2 TJP2 RNASEK SLC6A15 S100A10 LUC7L2 NME2 SEMA3E MPDZ BMP5 ROBO2 FBXO32 RPL10A MDK RPS11 RPS17 ASB3 C21orf91 RPL37A CALR TRIM63 GAPDH CRMP1 PDE5A ATPSCKMT HEXA BKGD NPC1 NEFL NDUFB8 NACA CTSB STT3B RGS20 NPC2 CARD14 RAB11A TLE4 RIMS2 RPS9 RPL41 CSTB DOP1A SERF2 RPLP2 FBXL7 POLR2J3 RPL31 RPL12 H3-3A ITM2B NRG1 ILRUN RPL38 NEDD8 RPL7 COX6A1 PDE1A PALLD RPS29 SPARC EVI5 SPON2 SLIT2 UBA52 KCNMB2 PTPRN2 TMBIM6 CLSTN2 CAPN3 TASOR PBX3 OAZ1 TUSC3 SHOC1 KCNH1 MT-ND4 BMERB1 KLHL29 OXCT1 BHLHE40 RPL23 APOC1 DMD GPC5 SV2B RPS19 NABP1 RPL29 DBI EPHB1 CNKSR2 TSPAN10 SLC45A2 ATRNL1 ZNF655 BIRC7 TM4SF19 SEPTIN2 CERT1 TGFB2 RPL24 RPL6 MT-ND3 SEPTIN7 ATP5MC3 TMEM14B CHCHD10 ATP5F1E GPD2 SLC19A3 RPL34 OSBPL6 RPL37 VKORC1 SPP1 MT-ATP8 COX7C PSAP TPT1 SEPTIN10 MTG1 SH3PXD2B MBP ANKUB1 RPL3 TVP23C SPRING1 TMSB10 UQCR11 RPL5 SLIT3 CTSD CCDC144A PRICKLE2 CGGBP1 RPL17 MIF RPS12 PRKG1 RPS27 PLPP3 BCL2L14 EXOSC7 UBB ZNF37A RPL32 TRPM7 RPS23 PNLIPRP3 RHEB GDF15 TMSB4X PDCD4 CD81 CRACD FTL GPR143 HHATL RPL19 TMTC1 SOD2 IGFN1 FN1 PRRG1 PSD3 RPS27A SEPTIN9 KLHL13 DENND2A PLCB4 EDIL3 SEPTIN11 GPNMB DYNLT2B DTNA PLD1 CPEB1 MRPS28 FILIP1L ITGBL1 HS3ST2 TKT MT-CO1 TMEM117 CFAP61 PSMA6 FAU CTSK ZNF626 RPS7 RPS13 INSYN2B BLVRB TAFA2 PPIB HRK RPL35 PRDX1 BACE2 EVL GCNT1 HINT1 RBMS3 RPS24 PPARGC1A ACTB KCNAB2 FXYD2 DLEU7 DACH1 PRDX5 LRRTM4 NXN GNAS HDGFL3 MT-CO2 RPL8 PSMA1 PPARG NIBAN2 SEMA3C GPHN SPMIP2 RPL26 CNTN4 PRDX2 FTH1 MT-ND5 RPL13A GULP1 RPL27 RHOBTB2 SCPEP1 KLK4 TMBIM4 HSPB1 GADD45B SARNP COX6C ARMCX5-GPRASP2 RPSA RBM27 CTSL SPECC1L RPLP1 MT-ND2 APOE COX7B UQCRB CLU KIF26B SLC16A7 RPL14 CYP17A1 ACP5 SOX5 S100A11 ARL6IP1 G0S2 COL1A2 SRSF1 GABARAP RAPGEF6 LRRC8D B2M PCDH9 FNIP1 ANK2 CPNE5 TOX TASOR2 SYT14 CRYAB EEF2 RPS18 PLAAT3 BTD EEF1G MMP14 NDUFB9 ANKRD30B IFT80 HSP90AA1 MROH9 COX4I1 NUPR1 TSC22D1 DOCK2 RO60 ATF7 CNTN6 LDLRAD3 MRTFA SPATA13 ANGPT2 SMARCE1 CNTN5 PPP3R1 PLCG2 LGALS3BP STX16 GPR137B HSP90AB1 CPA6 RPL18A COX8A RPS14 ST3GAL4 TENM3 CHODL PCDH7 PRORP RPS10 EPHA5 RPL39 RPL18 ROBO1 MYL9 CHKA RPL21 RPL10 RPL11 MAGI1 ADGRG1 ERBB4 RPS3A ST3GAL3 CTSF ROR2 CDH1 SRP14 CTSC RPLP0 GSTP1 CD59 MYL6 MARK1 ZNF544 LDHB CLN8 CDS2 HLA-A SALL3 SHB RPL22 TSNAX MT-ND4L RPL30 ADARB2 USP53 EEF1A1 PGRMC1 PEBP1 HSPA5 FAM53B MSR1 CRPPA RPS4X ARHGEF10 DISP1 FAM124A RPL27A MT-ND6 MT-ATP6 UCHL1 RYR1 IFITM3 RPS21 SDCBP MLPH CNTN3 RPS15A EIF1 CST3 UBE2W RPS8 PIM1 CPVL RPS20 KCNE4 SLC19A2 ITPR2 SHROOM2 MT-ND1 SLC29A1 ATP5ME PMEL RPL36A RPS25 RPL9 PDE3B HIF1A UST RPL36 UXS1 RPL23A RPS3 KCNIP3 SGCD LAPTM4A RPA3 UPP1 H3-3B RPS6 RPS26 RABGEF1 CD63 CALM2 CD55 PPP2CA RPS15 APLP2 HABP2 LARGE1 FIP1L1 ANKHD1 COXFA4 RFFL RPL35A SELENOH MRTFB ASAH1 GRIK4 RACK1 COX5B MT-CO3 MAP1B RPL7A RPS5 AOPEP LYPD6B LUZP2 DDX39B LAMP1 MT-CYB RPL13 CSNK1G1 ABR GRN IGFBP7 MAGI2 LAMB1 PPM1H RAD50 IGF2BP2 ACTG1 RPS16 ID2 RPS28 SLC25A6 DEFB1 ERC2 F10 NDUFA13 RBM20 GPX4 ZFPM2 RPS2 TMEFF1 AS3MT PTGDS RPL28 ADGRB3 ATP6V0C PALM2AKAP2 PTMA S100A6 TMEFF2 HSP90B1 DLGAP1 PLCL1 HSPE1 RPL36AL LEPROT RPL15 CHST11 TIMP2 PFKFB2
Column: 41467_2026_76858_MOESM4_ESM.xlsx-tRCC_upregulated_genes-From_snRNA-seq

Genes (119): HABP2 SPON2 CNTN3 COX7B SLC6A15 COX8A SHROOM2 ERC2 TRPM7 CHKA GRN AS3MT NDUFA13 KCNIP3 PFKFB2 PNLIPRP3 ST3GAL4 NRG1 KIF26B MBP KLHL13 ACP5 SLC45A2 APOE SV2B CTSF FAM124A LDLRAD3 CATSPERG COX4I1 ABCB5 CSTB MMP14 GPNMB GSTP1 SH3PXD2B SCPEP1 SPRING1 GPR143 TMEFF1 SLC20A1 DTNA FNIP2 TRIM63 APOC1 IGFN1 BIRC7 CDS2 RBM20 PIM1 GPHN HSPE1 NPC2 DBI NXN TSPAN10 CDH1 PDE3B GDF15 COX7C SLC19A2 ANKRD30B ATP6V0C SLC19A3 CLN8 FBXO32 ASAH1 PPM1H PDCD4 CRYAB NPC1 MARK1 EPHA5 EPHB1 PTGDS HHATL UXS1 RHEB COXFA4 KCNAB2 TUSC3 COX5B KLHL29 UPP1 TKT LAMP1 CAPN3 RHOBTB2 CPVL CTSD OXCT1 HRK SEMA3E OSBPL6 CTSK SLC29A1 KLK4 NDUFB9 F10 DLGAP1 LYPD6B CNTN6 HSP90AA1 PRDX1 GULP1 RGS20 ABR CD63 CPEB1 HIF1A CNKSR2 LDHB GPR137B SYT14 MLPH PEBP1 UST CYP17A1 SEPHS2
Column: 41467_2026_76858_MOESM4_ESM.xlsx-tRCC_upregulated_genes-Intersection

Genes (435): RASAL1 COL23A1 FGF12 SYTL4 TPM4 DENND2A TMEM163 B4GALNT2 BARX2 MID1 CREB3L2 SLC35F3 PRKX GUCY1A1 CLDN1 SCNN1G RIMS2 UGCG SLC12A2 ATP10A CASR PCDH15 XYLT1 BMP7 FUT6 SLC5A2 HS3ST3A1 CCDC85A KCNIP1 MYO1B AGPAT4 NXPH2 UGT2A3 ZNF331 ICA1 TRPM7 KRT19 SLC7A1 GATA3 TCF24 IL1RAPL2 ZNF385D PPM1E ADAMTS17 NTRK2 ROBO2 KITLG TFAP2B EPHA7 DDN LPIN2 ALDOB ALS2CL ZNF804A BCO2 CDH6 CLNK NECAB1 ACSM2B SGCD CLIC4 PRKG1 DACH2 PPP1R16B UNC5C FGF1 PAG1 PLCB1 FBXL7 HRH1 TIMD4 ST6GALNAC3 DNAH11 CADM1 PFKFB3 PPFIA4 AGXT2 RNPC3 PACRG MIOX PCOLCE2 LEF1 CFH PFKFB1 HSD11B2 DOCK10 SLC4A1 PYY SLC4A9 VCAN CD9 HIP1 SLC38A11 CCDC68 TMEM178A ADGRL2 CSMD3 USP13 ME3 ANGPT1 DPEP1 FXYD6-FXYD2 VWA5B1 CADM2 RFTN1 GRIP2 FOXI1 KIRREL3 PDE1C KCNT2 SLC34A1 MT2A DOCK11 PTGER4 CDHR5 MOCOS SHOC1 TMTC1 TMEM178B HMCN1 GPSM2 C3orf52 AFM CNNM2 ANO9 TLDC2 SLC5A10 SCNN1B MCTP1 KLHL3 F5 RALBP1 ADGRL3 PHACTR3 DEPDC1B HES1 AFAP1L2 PRODH2 TRPM6 ATP6V1C2 SLC17A3 NTRK1 CLDN14 SMIM5 RELL1 IL18 PRICKLE1 GPR176 TYRO3 UNC13C APBB2 RBM20 NPR1 AMY2B FMN2 PTPRC GAD1 ANXA1 SLC5A12 SLIT3 SLC19A3 INSRR SLC36A2 CLDN16 SHC3 ACP3 SHCBP1 ZFPM2 SOX5 ABCG1 EDIL3 GPC5 COL4A6 NID2 PRSS23 CDA ABLIM2 LAMA2 HS6ST3 CALB1 RHEX NKD1 RCAN2 WDR49 RAMP1 HECW1 IL17RB PGAP1 B4GALNT3 AQP3 STAC2 SLC39A5 DMRT2 ADAMTS19 SLC22A6 CRYBG1 ATP6V1G3 PIK3C2G ADAMTSL3 EYA4 ALPK2 ATP1B3 GDF15 IER3 PLA2R1 ENOX1 FXYD4 ITGB8 NRK DLGAP1 GRM8 SPP1 DNER SLC22A11 ROR2 CNGA1 MT1E ADORA1 ST6GAL1 HEPACAM2 ARG2 FTCD ZNF536 RIPOR3 HUNK CELF2 TPM1 SLC26A7 PHYHIP MICAL2 FAM13C FYN APBB1IP UBE2QL1 DCC AKAP12 LMX1B CAMK1D LSAMP SLC35F4 CADPS2 ZFP36 TNC KRT7 WFDC2 NPHS1 CYP4A11 MGAT4C GP2 CRYAB RHCG PGM5 UMOD CR1 UPB1 NFKBIA RNF212B ELF3 RDH10 RASGRP1 LYN CACNA2D3 ABCA9 KBTBD12 HAO2 STAC ITPR1 RTN1 FMN1 SLC9A4 PLPP4 TSHZ2 KIT PLG CYP4F3 FAM110B SORCS1 LTBP2 CDCP1 PPFIA2 FOXP2 SNTG1 ABCA10 KNG1 PAK5 SULT1C4 TCIM ADAMTSL1 SEMA6A TNFRSF19 SALL3 EPB41L2 TCF21 NPY1R SLCO3A1 MT1G TMEM52B SLC6A13 CXCL12 SLC22A8 KLRG2 BTG2 RBFOX1 TOX3 NTNG1 TFAP2A GABRA2 CLSTN2 SLC26A4 CACNB4 OCA2 SLC12A1 CHRM3 TRIM50 NEURL1 TTLL7 PAPPA ITPKB LOC107983987 NFASC MED12L RANBP3L TRPV5 SLC7A7 TLE1 KCNJ6 HS6ST1 ADM ESRRB PCDH7 MYO3A IGFBP2 HDAC9 PHACTR1 CLIC5 STAP1 PID1 MVB12B NPHS2 SERPINI2 CPXM2 CCN2 FSTL3 ADGRG6 CFTR AMN ST18 FBN3 LRFN5 NRCAM ASS1 IGFBP5 TENM4 PTPRQ ACSM3 ADAMTS18 USP43 SIM2 BMPR1B RUNX2 CRISPLD2 TIAM1 CWH43 TMOD1 CNOT6L SLC8A1 TBC1D9 PLA2G4C CALCR HS6ST2 SLC9A9 NFE2L2 ST8SIA6 SLC24A3 ABCA5 CA8 PTPRO PCDH9 HNF4A RYR3 UAP1 CACHD1 FAM20A FSTL4 MT1H COL8A1 CNTNAP5 HSPB8 NTM RP1 DPYSL3 MAP2 G6PC1 FGF14 AQP2 SCCPDH ALDH1A2 CKB ADGRF5 TSPAN8 SLC13A3 TMEM108 KHK GPRC5B PLCG2 DGKI BHLHE40 CREB5 NR4A1 SLC4A11 TMTC2 SLC6A19 SLC4A7 RHOB ABCA6 PNP CDH12 HMGCS2 MDGA2 KCNK5 FGD3 RGS6 NHERF4 GALNT17 NDNF VCAM1 FAM135B SLC12A3 LAMA3 EDARADD ZC3HAV1 RACGAP1 SVEP1 FRMPD4 NRXN3
Column: 41467_2026_76858_MOESM4_ESM.xlsx-Nephron_marker_genes-gene

Genes (36): TOP2A NDC80 BARD1 PTTG1 PBK EXO1 CCNF BUB1 NSD2 POLQ PRC1 KIF4A KIF11 BRCA2 HMMR SMC2 BIRC5 TPX2 MKI67 CHEK1 LMNB1 CENPE KIF20B CDK1 STIL AURKB CENPF KIF2C KNL1 EZH2 SMC4 NUSAP1 KIF15 KIF23 CHAF1A KPNA2
Column: 41467_2026_76858_MOESM5_ESM.xlsx-Meta_programs-Cellcycle

Genes (33): NNMT TGFBI HTRA1 SPARC SPP1 MGP COL1A1 PMEPA1 VCAN LGALS1 TPM2 ACTA2 GADD45B POSTN CCN2 GADD45A FN1 COL1A2 BGN THY1 IL32 IGFBP2 COL3A1 TAGLN TNFRSF12A IGFBP3 SAT1 THBS2 COL12A1 COL6A3 COL4A1 VCAM1 SERPINE2
Column: 41467_2026_76858_MOESM5_ESM.xlsx-Meta_programs-EMT

Genes (23): EFNA1 DUSP1 LOX ADM FAM162A IGFBP3 BNIP3L CP ERO1A SLC2A1 NDRG1 STC2 CDKN1C DDIT4 CA12 MT1E MT2A ANGPTL4 SLC2A3 PLIN2 VEGFA GBE1 SERPINE1
Column: 41467_2026_76858_MOESM5_ESM.xlsx-Meta_programs-Angiogenesis

Genes (27): GADD45B ID2 DUSP1 CXCL2 JUN CCL2 FJX1 BTG2 MAFF LDLR KLF10 SOD2 ICAM1 CCN1 ZFP36 ATF3 SOCS3 PFKFB3 NAMPT KLF6 NR4A3 FOS HES1 NR4A1 IER3 B4GALT5 SPSB1
Column: 41467_2026_76858_MOESM5_ESM.xlsx-Meta_programs-Inflammation; 41467_2026_76858_MOESM5_ESM.xlsx-Meta_programs-TNFa

Genes (9): GHR SLC16A9 SLC13A1 HNF4A PAH SLC47A1 NOX4 GLYAT AGXT2
Column: 41467_2026_76858_MOESM5_ESM.xlsx-Meta_programs-PT

Genes (111): DGKG C15orf62 ZNF823 HRH1 SPRED2 BICDL1 IRX6 OLFML2A DDIT3 G0S2 KCNJ4 KLKB1 CD70 DIRAS2 SNAI1 IFI30 ADM RAB32 TNXB TGFB2 GCNT2 TBX2 AMPD3 GPR157 INHBB MAFF IP6K3 JAG2 NMRK2 OSGIN1 SRPX CNTFR EPOR MEF2B RRAGD SLFN5 KCNQ4 ABCG2 ABCB1 BHLHE40 GCNT4 SLC16A7 SPNS2 STX11 HSD17B14 FOSL2 ADAMTS8 SLC19A2 GPRC5C GPR146 GOLGA7B PER3 TNFRSF12A SHROOM2 GADD45G FAM124A LAMC2 CD68 SCRT1 VASN PLXNA4 SMPD1 GADD45B CAMKK1 BHLHE41 GABARAPL1 SLC61A1 GPRC5A NR4A3 KLC3 DEGS2 EVPL RAB3IL1 CPT1A ANGPTL2 TMEM151A KLHL21 AVPI1 GPNMB SPNS1 RILP TCN2 CD63 SULT1C2 TRIM54 PCDH1 TFE3 ADGRG1 GIPR HMOX1 UPP1 VPS18 TUBB2A PLAAT3 CHRM4 RNF223 NIPAL4 AK5 NR1D1 SVEP1 MAT1A SPHK1 TRIM63 SLC7A7 RTN4R SHH ATP6V1B2 CIART HBEGF TNS2 FRY
Column: 41467_2026_76858_MOESM5_ESM.xlsx-TFE3-fusion_signature-TFE3-fusion_signature

Genes (1774): NTM ANKH OPHN1 VSIG4 CDH1 PPM1H EVA1C ABCA6 ACSS3 TBC1D14 MYO1F ENPP2 CYRIA NEDD4 AGPAT5 FKBP15 RIMS2 CYTH4 SLC9A9 CMTM7 NINL SH3BGRL2 LTBP1 TSC22D1 HLA-DQA1 CNTN5 SPARCL1 NT5DC3 ATP10A PAWR TSPAN10 AEBP1 VWF APP FGL2 NFATC2 ZBTB16 RGS20 ECSCR GUCY1A1 FCHO2 GDA PRKCH PDLIM5 SLC16A7 ARHGAP29 PPFIBP1 FOXO1 PDZK1 ITPRIP PEBP1 KLHL13 GRK5 FRMD4B TTN NEFL ABI1 ANO6 AMOTL1 UNC5C SLC22A23 IKZF1 RBM20 MTUS1 MSI2 CACNB2 RBFOX2 CSTB PELI1 BMP2K CD53 IKZF2 MGP SYK DPYD LMO7 PNLIPRP3 CACHD1 ZFP36L2 CNTNAP3B RRAS2 RABGAP1 PLAUR TBC1D4 FN1 SPAAR TNNC2 ACACB VCAN LY86 CD34 HLA-DPA1 RAB11FIP3 NPC2 GNG2 ITGA1 SLCO2A1 CBLB RRAGD MYO5C MCU PKNOX2 PRKCE FGD5 IQGAP2 LYPD6B RORA RHOBTB2 A2M CDS2 ARHGAP24 KIAA1958 NR2F2 BAZ2B GEM ADAP2 USP31 PRLR RIF1 NBEAL1 GAB2 RNF115 HLA-DQB1 CLDN5 RARRES2 TRPC4 PPARGC1A PMEPA1 PIK3R3 SPTLC2 PLK2 TGFBR3 TLR4 DEFB1 ME2 GMDS SPIRE1 SCML4 SDC4 KCNH1 SHROOM2 MLIP DDIT3 PITPNM2 DOCK1 SORL1 SYT14 UTRN LDLRAD3 PHYHIPL CDH11 MARCHF3 CAMK1D ARRB1 VOPP1 CD302 CPVL NPLOC4 UNC5D FBLN1 CPEB1 ADAM12 STARD13 ZNF611 HRK STX7 IVNS1ABP IL18 KLHL29 GRIP1 LRRTM4 KYNU RPH3AL SLC47A1 BTNL9 LMOD1 PDE10A DTHD1 PARD6B WDR72 CADPS2 CD68 COL12A1 PFKP ADCY4 AFAP1L1 TET3 ALPK1 NPL ADCY7 ESM1 SEMA3F OXCT1 PADI2 CPXM2 ALDH1L1 MARK4 LRRC1 EFNA5 IQCJ-SCHIP1 PELI2 ARHGAP10 MOXD1 VGLL3 SH2D3C ZFHX3 CARMIL1 HCK SULF2 NCOA7 S1PR1 LGMN RNASE1 DOCK11 ARHGEF26 TSPAN14 EPHB1 EFNB2 DIP2C PER3 SSH2 PLPP1 ELN PAG1 SFMBT2 SMTN PARM1 TMTC1 CDC42EP3 SNTB1 BCL6 NPC1 ANO4 SAMD12 HEG1 SLC44A1 SUSD6 EXPH5 TGM2 DACH1 TCIM TAGLN CRYAB CYB5A SASH1 STK17B PIK3C2B C1QB CARD14 TENM4 SNED1 C19orf12 CLTCL1 SNX9 KCNMB2 ADAM28 C3 MFAP3 MGAT4A PDLIM1 GARRE1 NUPR1 OSBPL6 LPP INPP4B ACAP2 CYTIP MAFB TPM4 PLEKHA7 MGLL MACROH2A1 MRTFB ZNF366 MLPH ARHGEF10 BIRC7 TOM1L1 PPP2R3A SHE PRKAG2 OSBPL3 PPP3CA MCTP1 COL16A1 NCKAP1L RIPOR2 HMCN1 LPAR1 PPFIA2 SLCO3A1 NALF1 GPHN TEK CCSER1 SH3BGRL TRPC1 FHIP1A SETBP1 SMCHD1 CAVIN2 TTYH3 SMAP2 SRGAP3 RCSD1 RGS1 HNMT CEP112 FMN1 DDR2 PRICKLE1 ROR1 CD74 CD38 ITGA4 GCLC ACER3 RASSF4 ADAM22 CDK14 SLC2A3 MAP1B SLC25A16 KIRREL1 COL4A2 TRDN EFEMP1 PTPRN2 GRAP2 FIGN FAT1 PARP4 LRRK2 TFCP2L1 KIFC3 PCLO FLT1 RNF180 PLXDC1 ITPKB DICER1 LMBR1 HHAT ITGB8 EPSTI1 EXOC6 AGAP1 LDB2 EVA1A GHR PIK3R1 WASF2 ARMC9 ENOX1 AGBL1 PTH2R CMYA5 IFNGR1 SYBU PLSCR1 CHST15 ADD3 IL10RA INHBA EPS15L1 WDFY2 BCAT1 ATP2C1 UGGT2 GPR34 PLSCR4 NRP2 NEB TLR2 COP1 KCTD12 KDR LIMK2 FBXO25 EEIG2 LCP2 CD99 RNF130 COL8A1 TBC1D9 LHFPL6 XYLT1 DLL4 PDE3A SPOCK1 SCMH1 NNMT HSPA12A ENTPD1 GRB14 CYYR1 PXN KALRN LAMA4 MVB12B BICDL1 ENOSF1 SERPINF1 SPAG9 MSRB3 CSF1R CMTM6 MASP1 CD9 GIT2 ACSM2A ARHGEF3 GALNT15 SRGAP2C FBXL7 NAV1 SH3D19 SLC4A7 RBPMS HOOK1 SGCG ABCA10 TGFBI PSTPIP2 LRP2 TC2N COBL CD59 VEGFC SPSB1 ARPC1B CTNND1 RAP1A MS4A4E RGS3 TGFBR2 ACTR2 TRAM2 FLVCR2 COL27A1 ITGB2 CCDC50 SOX5 COL15A1 PIK3AP1 SORBS2 NXN EPB41L3 HNF1B TGFBR1 IFNAR2 SLC11A1 RAMP2 MITF MAP4K4 PRKG1 PLXDC2 FAM149A PRELID2 C9orf72 ATP2A2 MYPN ERBB4 LNX1 OSMR LIMCH1 FBN1 LYN ZEB2 TSHZ2 ADAM19 CAV2 SPAG17 ARHGEF7 MET PLXNA2 CCDC148 RIMKLB DMXL2 DOP1B GAB1 FBLN5 GFOD1 SKAP2 IFT88 SPON2 PIK3C2A REEP3 COL1A1 HSPG2 PTGIS ADAMTSL1 PDZD2 ITGB5 TP63 EBF1 PLEKHO1 CREB3L2 RAB20 SLC1A3 UBAC2 LUZP2 PPP2R2B SLC12A2 CALD1 DOCK6 ENTREP2 SRGAP2B EGFL7 GSN LRMDA ZNF827 CTSK NTRK3 KCP TENM1 PGCKA1 SPARC IL1RAP FOXN2 GSAP ATF7IP2 PLOD2 GK MEIS1 WIPF1 CYFIP1 AKAP6 NPAS2 CSF2RA CALCRL RAB3IP RUNX1T1 SLC20A1 KCNIP3 NFASC FLT4 NPAS3 THBS1 CDK17 SEPHS2 SLC5A4 TPRG1 PTK2B SUCLG1 NOTCH3 ITGAL PECAM1 PLCG2 SMAD9 CD86 PKHD1 GATA6 FAP MS4A6A GUCY1A2 ECE1 PDE2A SYNE1 FMNL3 KLC1 TANC1 PDLIM3 DENND5B MACROD2 APBB2 ADAMTS2 RBBP8 KCNQ1 PLXNC1 DLG2 NAV2 LUM ICA1 SHOC1 CTIF LIMA1 IL4R CADM1 RNLS ABLIM3 EPB41L4A PKP4 ANTXR2 SPTBN1 LARP1B AFMID LARGE1 SEMA6A ABLIM1 MEIS2 TCF4 ABCA9 HEYL MARCHF1 SS18L1 MGST1 ZDHHC14 CCL14 HMBOX1 TNRC6A DENND11 MTFR1 ABCG1 PTPRE THBS2 TM7SF3 CD163L1 ADCY9 NAV3 PRKCB CD163 MGST2 PTPRJ KIF26B NLGN1 RFX3 MFSD1 NRXN3 EMILIN1 ATP8B4 SH3BP5 GNB4 ELL2 SPTB USP13 MAN1A1 FAM114A1 CACNA1C PCDH9 NEDD4L LRCH1 RASAL2 PLEKHG1 MYBPC1 RAB8B MYO9B COL4A1 CRYZ EIF2AK3 COL14A1 RBPJ KCNE4 ACOT11 ARHGAP15 ASAH1 ITSN2 TNC ADAMTS12 REL LRRK1 TRPM2 OTUD7B GULP1 CARD8 TPM2 EIF4G3 MYOM1 TIMP1 YAP1 GTF2IRD1 GCNT1 DCBLD2 UBE2G1 GPR143 COL6A3 MYO1B VASH1 ENPEP IQGAP1 CATSPERG MARK1 SLC44A3 CLMN LPAR6 STAB1 OTULINL RBM47 STOM MRC2 CTSZ PPP1R9A DOCK10 COL18A1 ROBO2 CNTN3 GPR155 MEF2C SLC39A14 SLC20A2 CD83 TMEM204 CEP170 RALGPS2 MSN ELAVL1 ABCA1 ARAP3 TSPAN7 CAV1 ADIPOR2 CHSY3 VWA1 ANK2 CRACD CD14 PDZK1IP1 ACTN1 THSD4 TUSC3 ESAM BLVRB RUBCNL PTPN22 PDE4D SLCO4C1 RBFOX1 EMP1 ANKRD33B BICC1 TSHZ3 ZNF385B TNFRSF1B DSE PYHIN1 SPRY1 SSH1 XAF1 JAM2 HIP1 DPYS RGS5 SKAP1 ERG CLEC2B LMCD1 CYBB CD247 RNF152 WNT5B ANKRD6 CCDC85A PLAGL1 VSIR ST6GALNAC3 BASP1 SOX6 GAS7 TFRC TBC1D2B ZNF608 TJP2 ETS1 CPEB2 SHROOM3 ARHGEF28 WWTR1 EXT1 CTSC PID1 ESRRG FERMT2 ENG ZEB1 ISLR TFEC ALDH1A2 FILIP1L ARAP2 TANC2 PDS5B AGBL4 FAM124A ZNF532 PARP14 PTPN12 SGK1 FCGR3A TIE1 THRB TMEFF2 GPR183 PRKCQ STC1 ST3GAL6 SEC24D ASB5 CLN8 CNKSR2 IGFBP5 SLC19A3 STK4 DCN FCHSD2 ANKRD10 TYROBP EGFR LZTS1 ZNF860 CREG1 PCDH12 TNFAIP2 ITGA11 KLRK1 FZD4 HERPUD1 C6orf62 CD24 TRPM3 RNASET2 PHC2 MAP3K20 EMB KCNQ3 APBB1IP STK10 KCNN3 CAMK4 CCN2 SIPA1L1 UBASH3B PIM1 PCED1B CSGALNACT2 VAV3 CST3 PIK3R5 CYB5R4 AQP1 FBXL2 HECW2 SYTL3 GLIS3 PGRMC1 GDF15 TMEM178B SRPX2 MAP3K8 TG ALOX5 TPM1 FCGR2A CD44 PDE1C SMOC2 PREX2 FNBP1 SCIN FNDC1 STARD9 HNF4G RIN3 TACR1 B2M DPP4 PDE4DIP CYP3A5 CPED1 HHATL TMOD2 GJA1 EML1 ADAMTS6 TLL1 CC2D2B KIF13A EVL IGFBP7 CACNA1D TRPS1 NUAK1 FAM241A ST8SIA1 FGF14 PDE7A RCAN2 SRGN NAALADL2 PROS1 TAOK3 PDE7B MKNK1 TBC1D22A PTPRG ETS2 UGT2A3 EPHA6 IGFN1 BNIP3 INSYN2A SAMHD1 FTCD DNM3 COL1A2 ITGA3 TACC2 COBLL1 LCP1 OSBPL10 TIAM1 SLC8A1 SULF1 GPR137B MROH9 PLXND1 ALCAM MYO6 CTNNA3 ZSWIM5 AK3 ZSWIM6 PHLDB2 CDCP1 ZHX3 ST6GAL1 UQCRH HLA-B NBEA FCGBP EYA4 DNAAF9 CLEC14A ROCK1 RAB40B MYLK PRKD1 MPRIP NHS ITGA8 SEC14L1 SPC25 BCL11B ADGRF5 ABCA5 NEXN FRY RPGR PDE1A STRADB AXL FMNL1 DOCK4 ARHGAP44 EAF2 PPP2R5C COL4A3 IL7R CD4 CRISPLD2 LRIG1 TIAM2 KCNMA1 POU2F2 SHANK3 CD3D TNFSF13B SEPTIN6 NLRP1 SLC4A4 ANO1 RBMS2 DMD MYL1 SPECC1 ZNF438 ATP8A1 CHODL MACC1 NIBAN1 TMCC3 EPB41L2 RUNX1 AOAH ADGRL2 DIXDC1 THEMIS SGK3 SPEF2 TMEM233 B4GALT1 MEF2A SLAMF6 EDNRA PDZRN3 NRG1 SOBP ST8SIA4 GRK3 PRSS23 KANK1 HLA-DMA KCNJ15 FBXO32 TNRC6C CMSS1 PDE5A CD84 SUGCT FSTL1 ID4 MORC4 MCC NRCAM FILIP1 NHSL2 SLC24A3 HOXD3 MAST4 HLA-A LIN7A LIMS1 CYP1B1 HLA-DPB1 PTPRM ITGB1 SLIT2 PGM5 FARP1 DAPK1 BAIAP2 STK33 ERICH1 TMEM184B CARD11 DIPK2B CNTN6 FNIP2 VCL ADAMTS1 AGMO FRMD4A GPRIN3 OGFRL1 PDE4B STX3 FKBP1A ATP11A SDCBP MANBA PIAS1 CPM NR1H4 SPMIP2 HAVCR2 DEPTOR GPC5 MAGI1 ANTXR1 SOAT1 IGSF21 RAMP3 C1S PLEK DEPP1 NHSL1 CKB DAAM1 LAMA2 FMNL2 PPP1R13B SMAD1 ADGRB3 ADM IFNGR2 DNAH14 CYTH3 ARHGAP25 GRIK4 CDYL2 STPG2 PTPRK RNF149 LAIR1 TRABD2B PHF10 PTEN CHRM3 INPP4A FAM20A TBCD KLHL6 SDK1 SV2B CSF3R PLEKHH2 ZNF831 SEL1L3 GALNT14 SEMA5A PDGFD P2RX7 C1QA SLIT3 MMRN1 SMARCA1 BKGD RUNX3 PTPN13 CLEC2D PIP4K2A MMRN2 ZFPM2 F2RL3 IPCEF1 ARHGAP4 ALDH1A1 STX6 SNRK IGF1R TP53I11 CDC42BPA SYTL2 CAMTA1 FAR2 ARL15 TMEM131L FRK DCLK1 RSU1 SSBP3 IL1R1 CAB39 SIPA1L2 ADGRA3 BHMT2 TENM3 SH2B3 CCDC3 GAREM1 LYZ PTPRF PPARD SLC7A2 WDFY4 LIFR PREX1 NPDC1 FOXN3 F2R PALD1 TNFRSF14 MECOM NAMPT PTPRC KCNT2 SLC45A2 SERPINB6 CNST MYCBP2 SPAG16 PDGFRB SVIL SGCD DYSF HPN CRYBG3 PRRX1 PALM2AKAP2 HLA-DRB1 ITGA9 IKZF3 NMRK2 PFKFB3 HSD17B14 TSPAN5 TOX2 TET2 ZNF804A RALGAPA2 DCDC2 MBP CD93 DOCK9 PAX8 IRAK3 HIPK2 CDC14B POSTN AKT3 RBMS3 RASGRP1 GPCPD1 EPHA4 FCGRT ITK RTN1 DENND3 MSR1 ATM MS4A4A KIAA1755 F13A1 RUNX2 TUT7 ABHD12 TMOD3 G0S2 ARRDC3 SULT1C2 NDST1 EPHA5 NOVA1 RAI14 FRYL ETV5 TBXAS1 ASAP1 PRKAA2 TM4SF1 GNA13 DDAH1 ABCC9 GAS6 ADAMTS9 WWC1 PRR16 ADAMTS5 RCBTB2 CTTNBP2NL RASGRP3 FBLIM1 LHFPL2 NR5A2 INHBB DTNB MYH11 TRMT11 HIF1A CLIC4 CD96 KLHL5 DLC1 BACH1 EFNA1 ARHGAP28 SLC49A4 ANKRD30B MYO5A EDIL3 ATF6 PLVAP CTSB DOK6 GPR174 RAPGEF1 TACC1 RGS10 PLCB4 SLC15A4 THSD7A BST2 TAB2 SAMSN1 ADGRL3 CPA6 CTSS RETREG1 PTPN3 HLA-DMB MIPOL1 PXDN ATP2B1 IL17RA HABP2 NEBL AP1B1 SPECC1L MAN2A1 PBX1 NALCN SWAP70 KIAA1217 TJP1 CELF2 ATP1B1 RHOJ GLI3 COL4A4 LRP1 DLG5 GSE1 RB1 CCDC80 PTPRD PLA2G4A MIPEP ARHGAP17 CIITA GLIS1 RHEX MYBPC2 UACA PCDH7 AFAP1 RERG KANK3 PLCB1 BHLHE40 LDB3 ARHGEF15 ADARB2 EPAS1 COTL1 CAPZB HIF3A GCNT2 ITPR1 EHD4 GALNT18 F8 MGAT5 FAT4 HAVCR1 SYNDIG1 NAIP HLA-E KLF9 DISC1 TLR1 KCNQ5 RAB31 LITAF DOCK8 RNF13 MICAL3 JCAD PPP1R16B COL5A2 CCL5 DPYSL3 CCDC60 ARSL GRB2 BGN FPR1 EPB41L5 BHLHE41 KCNIP4 SLC41A2 PODXL ANKRD44 FBXO17 SHROOM4 PLD1 RFTN1 CTTN ACTA1 COL6A1 SLC16A10 CLEC7A ST3GAL4 TMEM255B FXYD2 PILRA APOLD1 ELMO1 ADCY3 NCK2 EMCN ITSN1 GLI2 ABCB9 TTC7A CD300A SGIP1 PRELP FYB1 NOTCH1 LIMS2 TCF12 MAML3 HYAL2 ZNF710 RPS6KA2 FLNB ARHGAP6 TPST1 COL28A1 CEMIP2 FHL1 ANKS1A GNAI2 ATP8B1 ADD1 TMEM51 GAB3 ANKRD30BL SLC16A12 ST18 CRPPA FHL2 ARMH3 NOSTRIN GNAQ PITPNC1 ELOVL7 IL2RA MPZL2 MYH9 ROCK2 PTPN2 ZFYVE9 HYCC1 NCALD VAV1 C7 CYP7B1 AKAP12 STOX2 DYNLT2B LDLRAD4 MTHFD1L CFH QTMAN BCL2L14 ATP10D PARVG ATRNL1 DSCAML1 ACTA2 SGK2 ZBTB46 LGR4 COL6A2 SRGAP2 GBE1 PLAT ABCB5 FGD2 CCDC88C ZFYVE28 SYNPO2 MIS18BP1 MRC1 UGT2B7 MYRIP CHSY1 FLRT2 ARGLU1 RASSF8 GGT5 PATJ CHST11 AKNA CNTRL INSR CCN1 FN3K TBL1X MYEF2 TCF7L1 PARD3B EVC TLN2 DENND2C RNF144A ATXN3 PRRG1 BCR CNTN4 ITGA6 MAP7 LRRFIP1 ACSL4 SCLT1 CERS6 EDNRB KLF2 CCDC88A TRIM63 GREB1 EPHA7 USP15 CXCR4 CDH13 DUSP6 PFKFB2 DENND1A GUCY1B1 FGF7 IGF1 FOXP2 PPP2R5A STAT4 FPR3 IGF2BP3 MAPK10 C1orf21 ARHGAP22 MYO1D TRPM7 CAMK2D MFGE8 EBF2 C1R SLC38A2 KIF21A SLA EMILIN2 PTGR1 CLEC1A LAPTM5 IL13RA1 BMP6 SEMA4D UVRAG MYO9A ZNRF3 MAPKAP1 MYCT1 TXK RAPGEF4 GPC6 SDCCAG8 SAMD3 ICAM2 SNX25 DNM1 SPRED1 ANGPT1 EMC10 SULT1C4 BMPR2 KAZN MPDZ SVEP1 RXFP1 RNF144B ELK3 PLAAT3 IQSEC1 DPP6 RGL1 ITGAX NEDD9 SPON1 DNAH7 CHCHD10 SAT1 PLPP3 ANO3 TM4SF19 JAM3 PLCE1 TPK1 EPHA3 OLR1 ARHGAP42 CCDC198 MCF2L CCN4 LTBP2 MAP3K13 LAMA1 ACSM2B ID3 ITGA5 KCND2 IGFBP4 SLC43A2 SP110 DGKE MS4A7 CYTH1 PARVB NFIX PDGFRA DYNC2H1 ZNF331 ASAP2 COL3A1 ENAH ROR2 SLC3A1 STIM2 IFITM3 VEGFA ADGRL4 NRG3 CNOT6L ACSL1 PCDH17 JAK2 GOLGA8B SMURF1 ANKS1B ADPGK KANSL1L TMEFF1 MAP3K1 PLEKHA6 FYN CRMP1 TIMP3 CDC42BPB MGAT1 OXR1 DGKH ARHGEF17 ITPR2 LSS AHR PRICKLE2 PPM1F RAPGEF5 USP6NL CACNA2D1 JAG1 GSR RESF1 RHOH FRAS1 NEURL1B LRRC8C DES RC3H2 GLS RAPGEF2 ARHGAP21 BMERB1 TYMP GLUL ITGBL1 OPRM1 TSPAN1 THEMIS2 CLDN4 PLEKHA5 EPB41L1 RIN2 ADGRE2 ADARB1 TBC1D1 MRTFA SLC19A2 ARHGEF6 VPS8 TNS1 PPARG CREM PTPRB NOTCH4 TSPAN13 SGPL1 HIBADH GRB10 RREB1 SH3KBP1 IFI27 CCDC102B MAGI2 HLA-DRA NEGR1 CTDSPL DOCK5 PEAK1 ERC2 FHOD3 PDGFB ZNF521 LPCAT2 KCNJ16 MAP3K21 TOX RASIP1 ROBO4 GPX3 MID1 GIMAP8 PALMD DLEU7 NDRG1 RGCC MICAL2 KLK4 CLCN5 PTPN14 TSPAN18 GASK1B CHST9 ETV6 PARP8 NOD1 SYN3 ZNF423 SAMD9L WDR7 DAAM2 INPP5D ELF1 EMP2 ATG7 ANO2 ARHGAP31 CD2 P3H2 CCDC170 IGF2BP2 YES1 CMKLR1 MERTK CR1 PCSK5 MB21D2 RAPH1 TBC1D8B C1QC CMTM8 SORBS1 ATOSA DMGDH COL5A1 SERPINB9 HDAC7 SLC45A4 ANKDD1B RASGRF2 IFI30 ARRB2 NFIB MCAM CTNNB1 ORC5 CCNY CDH2 STUM RARB HCLS1 ZNF704 IMPA2 BCAT2 AFDN SLFN12L NRP1 DNAH5 CPNE5 QKI IGFBP3 PARD3 RASSF3 HDAC9 CDC42SE2 ODF2L BACE2 CSGALNACT1 PALLD PARVA NID1 BACH2 CYRIB ARHGAP18 TDRP FNBP1L CD58 MAN2B1 MAP3K3 EPS8 GNGT1 SLCO2B1 RHBDF2 GNA14 EEF2K ECHDC2 DIAPH2 FLI1 CDH5 MAOA PICALM NEO1 PLCL2 PRUNE2 ARHGAP26 AMPD3 IRAG1
Column: 41467_2026_76858_MOESM10_ESM.xlsx-1C-gene

Genes (553): TFDP1 HOXB6 NR2C1 ZBTB32 GATA1 FOXA1 FOS FOXO6 BCL6 FOXF2 VSX1 NR5A1 DBP SPIB MYF5 PITX1 SOX2 FOXA3 ZBTB7A POU4F1 ISL2 TFAP2E HNF4G HOXA13 KLF6 ZNF460 ZFP42 DUX4 ZNF143 TGIF2 HOXC9 IRF4 POU2F1 ZNF140 ONECUT1 ZBTB14 ELF5 MYOG HOXB4 RORB NOTO SCRT2 SOX12 TBX2 DUXA ESR2 CTCFL SOX21 LMX1A TP73 TBX19 MAFF KLF9 GLIS2 INSM1 PITX2 TCF7 MYB MXI1 ATF2 POU5F1B MEF2A JUNB GCM2 HOXB5 ZNF136 SOX9 CDX2 BACH1 SOX10 TFEB ZEB1 NKX6-3 HIF1A SP1 ARNT2 DMRTC2 POU3F3 EHF ATF6 NKX2-2 FOXC2 LHX9 SNAI1 THAP1 FOSL1 TBR1 PBX2 DLX6 HOXD13 USF2 MSANTD3 NRF1 FOXP3 SIX1 OSR1 HEY1 ISX POU5F1 HOXD11 SOX8 BARX1 MEIS3 HOXC11 CEBPG EVX2 MAFG VAX1 RFX7 SRF FIGLA TFE3 ZNF652 PRDM1 PRDM4 IRF8 NR3C1 OVOL1 GBX2 ZIC3 ZNF263 NFATC3 SP9 THAP11 XBP1 HSF4 TGIF2LX GSC RARA GATA6 NFIL3 ESRRB KLF2 ETS1 CDX4 LMX1B TBX5 NFYC TGIF2LY NFIC MGA BATF ARGFX NFYB TGIF1 PITX3 FOXD1 UNCX KLF4 ELK4 CREB1 NR1H4 ALX3 LHX2 ETS2 EMX1 NEUROD2 PAX1 FOXN3 ASCL1 HMBOX1 PHOX2A HOXA10 NR3C2 ZIC5 MAFK RUNX3 HOXA6 NFIB KLF14 SP8 ZNF740 MAX RELB POU3F2 NR4A2 FOXB1 HOXB13 ZSCAN29 CTCF NFKB1 IRF1 BARHL2 MTF1 PROX1 TEAD1 EN2 THRB NR1I3 PBX3 ZNF684 PRRX2 NHLH2 FOXG1 NKX2-5 RXRG TBX18 HOXD10 OTX2 IRF3 ETV2 HAND2 TCF7L2 LHX1 HOXC13 JUN TFCP2 GLIS3 SOX4 FOXC1 RORC SIX2 ETV5 ZNF449 GRHL2 CEBPB HOXB8 LEF1 TLX2 ZNF282 TCFL5 NKX2-8 HOXC12 ZNF24 RBPJ PKNOX2 BHLHE22 MEOX1 VEZF1 FOXK1 SNAI3 HSF2 HINFP NR1D1 CEBPE SOX14 FOXP1 ONECUT3 DMRT3 EGR1 NEUROG2 CUX2 NFE2 TEF NR1D2 FOXA2 NKX6-2 ZSCAN4 SHOX TWIST1 PDX1 FOXK2 NR4A1 KLF5 TEAD3 TFEC SRY HNF1A NR2C2 PAX3 IRF9 ZNF75D ONECUT2 PKNOX1 GLI3 ZNF354C NFIX OLIG2 ZBTB12 TBX20 POU3F4 ZNF410 ETV3 NFKB2 STAT3 ATF3 RFX5 GATA2 MEIS2 ZNF382 PROP1 MLXIPL FEV JDP2 ERG PAX4 HOXA5 MEF2D REST TCF7L1 SMAD5 FOXL1 ETV6 ATOH7 NFE2L1 MEF2C CREB3L1 HES1 KLF17 MYC BARX2 CUX1 TFAP2C ELF4 MSGN1 TEAD2 EBF3 NR6A1 FOXD2 CDX1 LBX2 GLI2 MYF6 PPARD PRRX1 ZKSCAN5 SP2 PAX5 PAX7 CENPB BSX ETV4 NR1I2 IRF6 NFATC2 BHLHE41 IKZF1 VDR PAX6 LHX5 EOMES MYOD1 E2F1 ERF OTX1 NHLH1 HOXB7 LHX6 NR2F1 RFX2 HEY2 DLX5 SOX15 ZNF317 HOXA1 GRHL1 HES6 MYBL2 HOXA4 ELK3 GFI1 BARHL1 MZF1 NKX2-3 KLF15 MNT HOXD4 FERD3L NR2F2 YY1 NKX6-1 PPARG YY2 BACH2 RHOXF1 GATA4 PLAGL2 GMEB2 TFAP2B HESX1 HNF1B RXRB FOXO3 KLF10 OLIG1 POU3F1 TBX1 HSF1 ELF1 RUNX2 GSX2 MSX2 HNF4A ELK1 MLX HOXB2 E2F6 MNX1 LBX1 POU2F3 NEUROG1 SREBF1 TCF4 ELF3 DRGX E2F3 HOXA7 SPDEF EBF1 ESRRA SP4 ESR1 SNAI2 GLIS1 HOXA2 BHLHE40 USF1 HES5 FOXI1 ZBTB18 RFX4 RFX1 HOXD12 PBX1 E2F4 ZNF16 BCL6B RFX3 POU6F2 HOXB9 DPRX TP53 HOXC8 VSX2 GCM1 ZNF384 BATF3 HES2 HOXD8 POU4F2 NRL FOSL2 ESX1 ZBTB6 GBX1 HES7 ATF4 CEBPA FOXE1 ZBTB7C TBX15 SOX13 HOXA9 EGR4 EMX2 TBX3 TEAD4 RELA POU1F1 FOXH1 TBX6 ZNF274 MIXL1 MAF MYCN MEIS1 TCF3 MAZ HOXC10 OVOL2 MSX1 CREB3L4 HOXC4 NEUROD1 IRF7 E2F7 ZNF528 ZBTB33 CEBPD FLI1 REL HOXB3 NFYA TFAP2A BHLHE23 GSC2 MITF PAX9 SCRT1 SREBF2 ZBTB26 TP63 RREB1 EN1 PLAG1 ZBTB7B ZNF341 KLF16 FOXP2 HLF VENTX SOX18 VAX2 SOHLH2 SP3 EGR3 JUND STAT1 POU2F2 TFAP4 EVX1 KLF3 IRF5 GATA3 MSC POU4F3 MAFA HOXD3 ETV1 NFATC4 ZNF135 OSR2 CLOCK FOXO4 KLF11 TBXT CREM E2F8 RAX NFIA ZKSCAN1 SPI1 ZNF148 MEOX2 MEF2B RORA POU6F1 IRF2 TBX4 KLF13 SMAD3 DMRTA2 PHOX2B ELF2 TBX21 HIC2 ZIC4 GATA5 GABPA EGR2 SPIC OLIG3 E2F2 ZNF682 MYBL1 CREB3 RAX2 ZIC1 ZBED1 ZFP57 HOXD9 GSX1 ATF7
Column: 41467_2026_76858_MOESM10_ESM.xlsx-2F-motif_name

Genes (15): CDK6 FOXP1 IL7R LEF1 CD74 S100A10 RASA2 GZMK S100A6 CD44 CAMK4 CD96 NKG7 G0S2 STAT4
Column: 41467_2026_76858_MOESM10_ESM.xlsx-4H-Unnamed_0

Genes (14): VLDLR LRP6 DDR1 LSR SDC1 ABCA1 LRP5 CD44 LRP1 LRP2 SCARB1 CD36 PTGER4 ITGA5
Column: 41467_2026_76858_MOESM10_ESM.xlsx-S7G-receptor_complex

Paper: PMC13612822
